Source: Rummagene, which extracts columns of genes from supplementary tables. Genes are given as human symbols even where the study used another organism, and not in the table's order.

Genes (19): CCL1 CCL11 CCL17 CCL19 CCL2 CCL21 CCL22 CCL27 CCL3 CCL4 CCL5 CXCL1 CXCL10 CXCL11 CXCL12 CXCL13 CXCL5 CXCL8 CXCL9
Column: v1.xml-Table_1-Chemokine

Genes (10): CCR1 CCR10 CCR3 CCR4 CCR5 CCR7 CCR8 CXCR2 CXCR3 CXCR5
Column: v1.xml-Table_1-Receptors

Paper: PMC2632546
